Source: Rummagene, which extracts columns of genes from supplementary tables. Genes are given as human symbols even where the study used another organism, and not in the table's order.

Genes (921): AARS1, ABCA3, ABCF2, ABHD18, ABI3BP, ABR, ACAA1, ACSL4, ACTN4, ADAT1, ADM, ADRB1, AFAP1, AFF4, AGO4, AHRR, AKAP8, AKT2, ALDH9A1, ALDOA, AMIGO1, AMMECR1, ANAPC13, ANKRD13C, ANKRD52, ANO10, ANP32E, AP1B1, AP1G1, AP1S3, AP2A2, APLP2, APOLD1, APPL1, APPL2, ARF1, ARFGEF2, ARHGEF10, ARID1B, ARIH1, ARL5B, ARL6IP4, ARMC8, ARPC5, ARRDC3, ARRDC4, ASAP2, ASF1B, ASH1L, ASPH, ASPM, ASXL2, ATL3, ATMIN, ATOSA, ATOX1, ATP13A1, ATP2A2, ATP2B4, ATP5MC3, ATP5PB, ATR, ATRX, ATXN1L, ATXN7, AURKA, AXL, AZIN1, BAG6, BAZ2A, BAZ2B, BBX, BCAT1, BCAT2, BCKDK, BCL11A, BCL2L11, BMAL2, BMP7, BMPR1A, BRAF, BRD8, BRI3BP, BRMS1L, BSDC1, BSN, BTG2, BTK, C11orf24, C19orf12, C21orf91, C6orf62, CAD, CALD1, CAMK1D, CAMSAP1, CAND1, CAPN15, CAPRIN1, CASK, CASP1, CBX4, CBX5, CCAR1, CCDC22, CCDC28A, CCDC47, CCDC88C, CCN2, CCNG2, CCNQ, CCT5, CCT6A, CD2AP, CD69, CDC27, CDK13, CDK5R1, CDK6, CDKAL1, CDKN1C, CELSR3, CEMIP2, CENPL, CEP135, CEP152, CEP20, CERK, CFL2, CHD9, CHMP7, CIC, CISD1, CIT, CLDN11, CLIC4, CLK1, CLOCK, CLPP, CLSPN, CLTA, CLTC, CNDP2, CNEP1R1, CNIH1, CNNM4, COG3, COL12A1, COL1A2, COL5A1, COPA, COPB1, COPS2, COQ8A, COQ8B, COX8A, CPEB2, CPEB3, CPEB4, CPNE3, CREB3L2, CREBBP, CRIM1, CRK, CRKL, CSDE1, CSTF1, CTBP1, CTC1, CTCF, CTNNB1, CTSZ, CTTNBP2NL, CUX1, DCAF6, DCAF8, DCBLD2, DDI2, DDIT4, DDX19A, DDX3X, DDX3Y, DDX6, DENND4A, DENND4B, DEPDC1, DEXI, DHRS7, DICER1, DKK3, DLST, DMXL1, DNAAF5, DNAJB12, DNAJB9, DNAJC13, DNAJC27, DNAJC30, DNAL1, DOCK11, DOCK9, DPY19L4, DPY30, DROSHA, DSE, DSEL, DSTN, DTX2, DUSP1, DUSP12, DUSP4, DUSP5, DUSP6, DYRK1A, EDEM1, EDEM3, EDF1, EEF1AKMT2, EFCAB14, EFNB1, EFR3A, EID2B, EIF1AD, EIF2AK1, EIF2B2, EIF3A, EIF4G2, EIF5B, ELK4, ELP3, EMSY, EPG5, ERGIC2, ERICH1, ERO1A, EXOC5, EXTL2, EZH1, EZH2, FADD, FAM120A, FAM135A, FAM199X, FAM20C, FAM3C, FANCI, FANCM, FASN, FBN1, FBN2, FBXO21, FBXO28, FBXO31, FBXW2, FBXW7, FDPS, FEM1B, FEM1C, FGF2, FHIP2A, FHL1, FHL2, FJX1, FKBP4, FLAD1, FLNA, FLNB, FNDC3B, FNIP1, FNIP2, FOXJ3, FOXN2, FOXN3, FXR1, FZD6, G3BP2, G6PD, GADD45A, GATA6, GATAD2A, GATAD2B, GCLC, GDAP2, GET4, GFPT2, GGCT, GIGYF2, GIPC1, GLCCI1, GLO1, GLOD4, GNAI2, GNAI3, GNB2, GNPDA1, GOLGA1, GOLGA3, GOLGA8A, GOLGA8B, GPATCH8, GPBP1L1, GPR180, GPR55, GRAMD2B, GRAMD4, GRB2, GRHPR, GSK3B, GSS, GSTM3, GSTP1, GTF2A1, H2AC11, H2AC13, H2AC15, H2AC16, H2AC20, H2AC7, H2AZ2, H3-3B, H3-5, H4C1, H4C11, H4C12, H4C13, H4C14, H4C15, H4C16, H4C2, H4C3, H4C4, H4C5, H4C8, H4C9, HAGH, HAND1, HCN2, HECTD1, HERPUD2, HIPK3, HIVEP1, HLA-DRA, HLA-E, HMGA2, HMGCR, HNF1B, HNRNPA2B1, HNRNPC, HNRNPU, HOXA9, HOXC8, HPS6, HSPA1A, HSPA1B, HSPD1, HTT, HUS1B, HYCC2, HYPK, IARS1, IARS2, IBTK, IFI16, IFIT3, IGSF8, IK, IKZF2, IKZF5, IL10RB, ILF3, INSIG1, INSIG2, IPMK, IPO9, IQGAP2, IRAK1BP1, IRF1, IRGQ, IRS2, IRS4, ITGA5, ITGA6, ITGB8, ITM2A, ITPR1, ITPRID2, JADE1, JARID2, JMJD1C, JMY, JUN, KBTBD2, KCTD2, KCTD20, KDM2A, KDM3A, KEAP1, KIAA0232, KIF20A, KIF24, KIF3B, KIF5B, KIFBP, KLF12, KLF2, KLF3, KLF4, KLF6, KLHDC10, KLHL15, KLHL42, KMT2A, KMT2C, KMT2D, KMT5B, KRAS, LAMC1, LAPTM4A, LARS1, LATS1, LATS2, LBR, LCLAT1, LCOR, LDLR, LEPROT, LGR4, LIMCH1, LIN54, LINS1, LMBR1L, LNPEP, LONRF2, LRCH1, LRP3, LRRC58, LRRCC1, LSM14A, LTBP3, LTO1, LUC7L3, LUM, LYST, MAFK, MAN2A1, MAP2K4, MAP3K2, MAP3K20, MAP3K7, MAPK1, MAPK1IP1L, MAST4, MBNL1, MBNL3, MBTD1, MCL1, MCMBP, MCOLN2, MCUR1, MDK, MDM2, MECOM, MED13L, MED19, MEF2D, MEPCE, METRN, METTL21A, METTL6, MEX3B, MIA3, MIER3, MKRN2, MMD, MMS19, MPHOSPH10, MPP3, MRPL37, MRPL39, MRPL44, MRPL53, MRPS21, MRPS23, MRPS35, MSH3, MT-CO1, MTCL2, MTF1, MTF2, MTFMT, MTMR1, MTMR6, MTMR9, MTO1, MTR, MYC, MYH10, MYH9, MYLIP, MYO6, N4BP2, NAA30, NABP2, NACC2, NCAPD2, NCK2, NCOA3, NDUFS5, NECAP1, NEFL, NEXMIF, NFATC2IP, NFIA, NFIC, NIPA2, NLK, NOAZFP, NOL4L, NOLC1, NONO, NPM1, NPTN, NPTX1, NR3C1, NRAS, NRXN3, NSF, NUCKS1, NUCLEOLIN, NUFIP2, NUP155, NUP43, OGFR, ORC1, OSBPL8, OSER1, OSGIN2, OTUD6B, P3H2, P3H3, PA2G4, PABPN1, PAM, PAPOLA, PAPSS2, PARK7, PARVG, PCBP2, PCGF3, PCGF6, PCMTD1, PDHB, PDIK1L, PDPR, PER2, PEX5, PFKFB4, PFN1, PGAM1, PHACTR2, PHF10, PHF13, PHF19, PHF23, PHGDH, PHLDB2, PHRF1, PHTF1, PHTF2, PIGO, PIK3C2A, PIN4, PIP5K1C, PLA2G12A, PLEKHB2, PLK2, PLP2, PLXND1, PMM2, PMP22, PNISR, POFUT1, POGZ, POM121, POP1, POU2F1, PPCS, PPIL1, PPP1CB, PPP1R12A, PPP1R12C, PPP1R15B, PPP1R37, PPRC1, PPTC7, PRDM15, PRDX3, PRDX5, PRELID3B, PRKAR2A, PRKCE, PRKCSH, PRMT5, PRPSAP1, PRR11, PRR5, PRRC2A, PRRC2B, PSMA7, PSMB3, PSMB6, PSMD12, PSMD2, PSMD3, PSMD5, PTAR1, PTBP1, PTBP3, PTGER4, PTGES2, PTPRJ, PUS7, PWP1, PWWP2A, PYCR2, QKI, QNG1, QSER1, RAB8B, RABEP1, RABGEF1, RAD17, RAD21, RAD54B, RALGAPB, RAN, RAPGEF3, RASSF3, RBBP5, RBBP6, RBM10, RBM12, RBM4, RBMS2, RBPJ, RC3H2, RDH10, RECQL5, RERE, REV3L, REXO1, REXO2, RIC1, RLF, RNF103, RNF11, RNF141, RNF145, RNF168, RNF181, RNF182, RNF217, RNF38, RNF4, RNF44, RORA, RP2, RPAP1, RPL3, RPL37, RPL8, RPLP0, RPP14, RPS14, RPS3A, RPS4X, RPS6KA4, RREB1, RRN3, RRP1, RSBN1, RTKN2, RTN4, S100A4, SACS, SAMD9L, SATB2, SCAF1, SDC2, SEL1L, SELENOT, SERP1, SERTAD3, SESN3, SETD1B, SETD2, SETD7, SF1, SFPQ, SFXN1, SGK3, SH3D19, SH3PXD2A, SIK1, SIK2, SIN3A, SKI, SKIL, SKP1, SLC11A2, SLC15A1, SLC1A5, SLC25A32, SLC25A38, SLC25A4, SLC25A5, SLC36A4, SLC37A3, SLC38A2, SLC39A8, SLC40A1, SLC4A7, SLC6A9, SLC7A11, SLCO4A1, SLFN5, SLX4, SMAD2, SMAD5, SMAP2, SMARCC2, SMG1, SMURF1, SNAPC1, SNRK, SNRNP70, SNRPE, SNX13, SNX25, SOBP, SOX21, SOX4, SP3, SPARC, SPC24, SPDYA, SPOPL, SPRYD4, SRC, SREK1IP1, SRP68, SRPRA, SSH1, SSR2, SSRP1, SSX2IP, STARD4, STC2, STEAP3, STK38, STRBP, STYX, SUFU, SUGP2, SUPT5H, SURF6, SYMPK, SYNCRIP, SYNE2, SYNGAP1, SYPL1, SYT1, SZRD1, TAB2, TAF1, TAF12, TAF15, TANC2, TAS2R30, TBC1D10B, TBL1XR1, TCF3, TCF4, TCOF1, TCP11L1, TECPR2, TENT4A, TENT5A, TES, TGFBR1, TGS1, THAP10, THAP12, TIAM2, TLN1, TMC7, TMCC1, TMED5, TMEM115, TMEM184B, TMEM205, TMEM222, TMEM33, TMEM50A, TMEM50B, TMEM9B, TNFRSF11B, TNFRSF13B, TNKS2, TNPO1, TNPO2, TNRC6B, TOB1, TOR1AIP2, TPT1, TRAF3, TRAFD1, TRAM2, TRIB1, TRIM23, TRIM33, TRIP13, TRMT6, TSPYL1, TTC9, TTPAL, TUB, TUBB6, TULP4, TUT4, TXLNA, TXLNG, U2AF2, U2SURP, UBAP2L, UBE2Q2, UBE2W, UBE2Z, UBE3C, UBIAD1, UBQLN1, UBR1, UBXN4, ULK1, UNC5B, UQCRC2, UROD, USF1, USF2, USP1, USP28, USP31, USP33, USP36, USP45, USP9X, VANGL1, VARS1, VAT1, VCF1, VCL, VEZT, VLDLR, VPS35L, VPS41, VPS4B, VPS54, WAC, WARS1, WDR26, WDR37, WDR82, WEE1, WNT5A, XPO5, XPO7, XRCC1, XRCC5, XRN1, XYLT2, YIPF5, YPEL5, YWHAB, YWHAE, ZBTB18, ZBTB34, ZBTB48, ZBTB7A, ZC3H11A, ZCCHC14, ZDHHC5, ZFHX3, ZFYVE21, ZHX1, ZMYM4, ZNF121, ZNF148, ZNF217, ZNF224, ZNF24, ZNF267, ZNF282, ZNF354B, ZNF41, ZNF431, ZNF470, ZNF503, ZNF551, ZNF566, ZNF672, ZNF678, ZNF703, ZNF721, ZNF730, ZNF770, ZNF780A, ZNF800, ZNF91, ZNRF2, ZSCAN18, ZSCAN25
Column: oncotarget-08-96154-s004.xls-Targets-HG-IEN_vs_LG-IEN-Unnamed_12; oncotarget-08-96154-s004.xls-Targets-HG-IEN_vs_NM-Unnamed_29
Caption: were related to ‘microRNAs in cancer’, ‘proteoglycans in cancer’, ‘hepatitis B’ and ‘cell cycle’ (**Supplementary Table 4**)

Genes (1811): ABCA2, ABCC5, ABCC8, ABCF1, ABHD18, ABL2, ABT1, ACBD5, ACER2, ACTA2, ACTB, ACTG1, ACTR3, ACVR1B, ACVR1C, ACVR2B, ADAM12, ADAM9, ADAMTS1, ADAMTS12, ADAMTS5, ADAT1, ADCY9, ADIPOR2, ADNP, ADPGK, ADRB2, AEN, AFF4, AGAP1, AGO1, AGO3, AGO4, AHNAK, AK2, AKAP8, AKR1A1, ALAS1, ALCAM, ALDH1L2, ALDH7A1, ALDOA, ALG3, ALG8, ALOX5, AMD1, AMOT, ANAPC13, ANKFY1, ANKHD1-EIF4EBP3, ANKMY2, ANKRA2, ANKRD12, ANKRD13A, ANKRD46, ANKRD49, ANKRD52, ANKRD9, ANKS1A, ANLN, ANO2, ANP32E, AP1B1, AP1M1, AP2A1, AP2S1, AP3M1, AP3S2, APAF1, APH1A, API5, AREL1, ARF1, ARF4, ARFGEF1, ARG2, ARHGAP1, ARHGAP18, ARHGAP23, ARHGAP28, ARHGDIA, ARHGEF2, ARHGEF40, ARHGEF7, ARID1A, ARID1B, ARID3A, ARID3B, ARID5B, ARIH1, ARK2C, ARL2BP, ARL5B, ARL6IP1, ARL8A, ARMC8, ARNT2, ARPC2, ARPP19, ASAP1, ASB13, ASB6, ASCC3, ASH1L, ASPH, ASTE1, ATF2, ATF4, ATF6B, ATG16L1, ATG9A, ATL1, ATP11C, ATP13A3, ATP2A2, ATP2B1, ATP2C1, ATP5F1B, ATP5PO, ATP6V1B2, ATP6V1C1, ATP6V1F, ATP6V1G1, ATP7B, ATP8B1, ATP8B3, ATPAF1, ATR, ATXN1L, ATXN2L, ATXN7L3B, AURKA, AURKB, AVL9, B3GALNT1, B3GNT5, B4GALT3, B4GALT5, B4GALT6, BACH1, BAHD1, BAZ1A, BAZ1B, BAZ2B, BBX, BCAP29, BCL2L11, BCL9, BCL9L, BCOR, BDKRB2, BICC1, BIRC2, BIRC3, BLM, BLNK, BLOC1S1, BLOC1S4, BLTP3A, BLVRB, BMP2, BMP5, BMPR2, BPTF, BRAF, BRD1, BRD10, BRD3, BRD4, BRMS1L, BROX, BRWD1, BRWD3, BTAF1, BTBD7, BTG3, BTN2A1, BTRC, BZW2, C1GALT1, C1orf226, C6orf120, C6orf136, C6orf62, C8orf58, C9orf40, CALD1, CALM1, CALM3, CALU, CAMK2D, CAND1, CAP2, CAPN15, CAPRIN1, CAPRIN2, CASP3, CASP6, CASP8AP2, CBL, CBLL1, CBX2, CBX5, CCDC15, CCDC28B, CCDC50, CCDC51, CCDC71L, CCER2, CCL7, CCNA2, CCNB2, CCND1, CCND2, CCNE2, CCNF, CCNG1, CCNJ, CCNT2, CCR5, CCSER1, CCT8, CD164, CD200R1, CD46, CD74, CD80, CD83, CDC27, CDC34, CDCA4, CDCA8, CDH26, CDIP1, CDK12, CDK13, CDK16, CDK2, CDK4, CDK6, CDKN1A, CDT1, CDV3, CELSR3, CEMIP, CEMIP2, CENPK, CEP120, CEP170B, CEP290, CEP44, CERCAM, CERS2, CFL2, CHD1, CHD5, CHD7, CHD9, CHKA, CHM, CHPF2, CHRND, CHST3, CHTF18, CHTF8, CHUK, CIAO2A, CKAP2L, CKAP4, CLASP1, CLCF1, CLDN12, CLDND1, CLIC4, CLN6, CLN8, CLNS1A, CLUH, CMAS, CMKLR1, CNBP, CNEP1R1, CNIH1, CNKSR3, CNNM3, CNNM4, CNOT1, CNOT4, CNOT6, CNOT7, CNOT8, CNTRL, COA7, COIL, COL15A1, COL1A1, COL1A2, COL3A1, COL4A1, COL4A2, COL5A1, COPA, COPB2, COPG1, COPS6, COPS8, COQ10B, COQ9, COX10, COX14, COX8A, CPD, CPEB4, CPS1, CPSF7, CRAMP1, CREB3L2, CRK, CRKL, CRTAP, CRTC2, CRY2, CRYBG3, CS, CSDE1, CSNK1A1, CSNK2A1, CSRNP2, CTDP1, CTDSPL2, CTNNA1, CTPS1, CTPS2, CTSA, CTSC, CUL1, CUL2, CUX1, CXXC5, CYC1, CYP19A1, CYP2R1, CYTH1, DARS2, DBNDD1, DCAF15, DCAF7, DCP2, DCPH1, DCUN1D2, DDHD1, DDOST, DDX17, DDX3X, DDX6, DEDD, DENND5A, DENR, DERL1, DHTKD1, DHX30, DHX33, DIABLO, DICER1, DIDO1, DIP2B, DIPK1B, DLAT, DLC1, DLGAP4, DMKN, DNA2, DNAAF9, DNAH1, DNAJA2, DNAJB11, DNAJC13, DNAJC27, DNASE1, DOCK7, DOLK, DONSON, DORIP1, DOT1L, DPH2, DPH3, DPYSL5, DRG2, DROSHA, DSEL, DSG2, DSP, DST, DUSP1, DUSP10, DUSP16, DUSP18, DUSP2, DUSP22, DUSP4, DUSP5, DUSP6, DUSP7, DYNC1H1, DYNC1LI2, DYRK1B, DYRK2, DZIP1, E2F3, E2F4, E2F5, E2F6, ECE2, ECHDC1, EDA, EDEM2, EDEM3, EDN1, EEA1, EEF2, EFNA1, EFTUD2, EGLN2, EGR1, EHD4, EHMT1, EIF1, EIF1AD, EIF2A, EIF2AK1, EIF2AK4, EIF2S3, EIF3C, EIF3D, EIF3K, EIF4E2, EIF4EBP1, EIF4EBP2, EIF4ENIF1, EIF4G1, ELF4, ELK4, ELL2, ELOA, EMC1, EMC4, EML1, ENC1, ENO1, ENTREP3, EP400, EPB41, EPB41L4A, EPC1, EPG5, EPHA4, EPHA7, ERC1, ERCC6, ERGIC2, ERLIN1, ERO1A, ERRFI1, ESPL1, ESRP1, ETV3, EXD3, EXOC4, EYA3, EZR, FAABTP, FADS3, FAM120A, FAM13A, FAM217B, FAM222B, FAM43A, FANCM, FAR1, FARP2, FAS, FASTKD4, FAT1, FAT3, FBL, FBN1, FBXL14, FBXL19, FBXL5, FBXL6, FBXO11, FBXO22, FBXO3, FBXO45, FBXO6, FBXO8, FBXW2, FBXW5, FCHO2, FGD6, FGFR1, FHDC1, FHIP1A, FHIP2A, FIGN, FKBP1A, FKTN, FLCN, FLII, FLNA, FLNC, FMC1-LUC7L2, FN1, FNBP4, FNDC3A, FNDC3B, FNIP2, FOSL1, FOXF2, FOXK1, FOXM1, FOXN2, FOXO1, FOXP1, FOXP2, FOXRED1, FRS2, FSTL1, FUCA1, FYRD1, FZD2, FZD3, G3BP1, G6PD, GALNT1, GALNT2, GAN, GAREM1, GARRE1, GATA6, GATAD2A, GATM, GBF1, GCNT2, GDAP2, GDE1, GDF11, GDI1, GEMIN4, GFM2, GFOD2, GGA2, GGA3, GIGYF1, GIT2, GJC1, GLB1, GLCCI1, GLI2, GLMN, GLRX3, GLRX5, GLS, GLUL, GMFB, GMNN, GNA13, GNB1, GNG5, GNS, GOLGA3, GOLGA4, GOLT1B, GORASP2, GPATCH8, GPD2, GPHN, GPN2, GPR137C, GPR157, GPR63, GPR75-ASB3, GPR85, GPRC5A, GPRIN3, GPS1, GPSM2, GRAMD1A, GREB1L, GRK2, GRK6, GRPEL1, GRPEL2, GSPT1, GSTO1, GTF2B, GTF2E1, GTF3C2, GTPBP4, GXYLT1, H1-10, H2AX, H2AZ2, H2BC13, HACD2, HAND1, HAPSTR1, HBP1, HCFC2, HDAC2, HDX, HEATR3, HECTD1, HELLS, HERC1, HIC2, HIF1AN, HIPK2, HIPK3, HIVEP2, HLA-DPA1, HMGA2, HMGCS1, HMGXB3, HMGXB4, HMOX2, HNRNPA0, HNRNPA2B1, HNRNPF, HNRNPL, HNRNPM, HNRNPU, HNRNPUL1, HOMER2, HOOK1, HOXA1, HOXA9, HOXC5, HOXC6, HOXC8, HOXD10, HOXD11, HPS3, HS6ST3, HSBP1, HSBP1L1, HSP90B1, HSPA14, HSPA8, HSPG2, HSPH1, HTR6, HTT, HUWE1, IARS1, ICMT, ICOSLG, IDE, IDH2, IFI44L, IFITM10, IFNLR1, IFT122, IFT56, IGDCC3, IGDCC4, IGF1R, IGF2, IGF2BP1, IGF2BP2, IGF2BP3, IGSF3, IKZF2, IL13, IL6R, ILRUN, IMMT, IMP4, IMPDH2, INF2, INIP, INO80D, INPP5A, INPP5F, INPPL1, INSR, INTS6L, INTU, IPO4, IRF3, IRF4, IRGQ, IRS2, IST1, ITGAV, ITPR2, ITPRID2, ITSN2, JAGN1, JAK1, JMJD1C, JMJD4, JMY, JPH3, KANK3, KARS1, KAT2A, KAT5, KATNAL1, KAZN, KCNC4, KCNH2, KCNJ2, KCNN4, KCTD15, KCTD3, KCTD5, KDELR1, KDM2B, KDM3B, KDM5C, KDM6A, KDM6B, KHSRP, KIAA1549, KIAA1671, KIF2A, KIF5C, KIFAP3, KLF10, KLF11, KLHDC8B, KLHL12, KLHL24, KLHL42, KLK10, KMT2B, KMT2D, KMT2E, KMT5B, KMT5C, KPNA2, KPNA5, KPNA6, KRAS, KREMEN1, LAMC1, LAMC3, LANCL1, LARP1, LASP1, LATS1, LBR, LCLAT1, LCOR, LDB1, LDB2, LEMD3, LEPROT, LEPROTL1, LGMN, LGR4, LHFPL6, LHX1, LIMD1, LIN28B, LIN54, LIN7C, LIPH, LIPT2, LLGL1, LMBR1L, LMNA, LMNB1, LMX1B, LNPK, LONP2, LPAR1, LPGAT1, LPIN1, LRBA, LRCH2, LRCH3, LRCH4, LRGUK, LRIG2, LRIG3, LRP1, LRRC20, LRRC41, LRRC42, LRRC47, LRRC59, LRRC8A, LTAP1, LUC7L, LUC7L2, LYL1, LYPD3, LYPLA2, LZTS3, MACF1, MACIR, MACROH2A2, MAD2L1, MAGEB1, MAGI2, MAML3, MANEAL, MAP1A, MAP1B, MAP2K4, MAP3K1, MAP3K2, MAP3K7, MAP4K3, MAPK1, MAPK6, MAPK8, MAPKAP1, MAPRE3, MARCKS, MARCKSL1, MARK2, MARK3, MARS2, MAST1, MAST4, MATN2, MAVS, MAX, MAZ, MBD4, MBNL2, MBOAT2, MBTPS2, MCAT, MCM3, MCM3AP, MCM6, MCRIP2, MDM2, MDM4, MEAK7, MED12, MED13, MED13L, MED14, MED19, MED21, MED28, MED6, MED8, MEF2D, MELTF, MEN1, MET, MFHAS1, MFSD12, MGA, MGAT4A, MGAT5, MIB1, MICAL2, MICB, MICU1, MID1, MIEF1, MKI67, MKLN1, MLEC, MLH1, MLLT10, MLXIP, MMADHC, MOAP1, MOB1A, MOB1B, MOB3A, MON1B, MON2, MPHOSPH6, MPL, MPZL3, MRGBP, MRPL17, MRPL9, MRPS2, MRPS9, MSANTD2, MSH6, MSL2, MSL3, MT-ND4, MT-ND5, MTCL1, MTCL2, MTDH, MTF2, MTMR12, MTMR14, MTMR6, MTMR9, MTPN, MTR, MTRF1, MTSS2, MTUS2, MTX3, MUC16, MVK, MYC, MYCBP, MYCBP2, MYCN, MYDGF, MYH15, MYH9, MYLK3, MYO1E, MYO5A, MYO5B, MYO5C, MYO9A, MYO9B, MYOF, NAA20, NAA30, NADK, NAP1L1, NARF, NARS1, NAV1, NBEAL2, NBPF1, NCKAP5L, NCOA3, NCOA6, NCOR1, NCOR2, NDC1, NDOR1, NDRG3, NDST2, NDUFA3, NDUFV3, NECAB3, NEDD4L, NEK7, NEK9, NEMP1, NFAT5, NFATC3, NFE2L1, NGRN, NHERF1, NHLRC3, NHSL3, NIBAN2, NIPA1, NIPA2, NKX2-1, NLK, NME4, NME6, NMNAT1, NMT1, NNT, NOC3L, NOL4L, NOP10, NPAT, NPLOC4, NR2C2, NR2F2, NR4A1, NR4A2, NR6A1, NRARP, NRAS, NRBF2, NRBP1, NSRP1, NT5C2, NTPCR, NUAK1, NUAK2, NUDT4, NUDT5, NUFIP2, NUP153, NUP155, NUP160, NUP214, NUP43, NUP58, NUP62, NUP98, NWD1, NXF1, OGT, OMA1, ONECUT2, OR2AG1, ORC2, ORMDL2, OS9, OSBPL10, OTUD7B, OXA1L, OXSR1, P2RX4, P2RX5, P4HA2, PAAF1, PABIR1, PACS1, PAFAH1B1, PAFAH1B2, PAG1, PAGR1, PALD1, PAN3, PANK2, PAPOLA, PAPPA, PARD3, PARP1, PARS2, PATL1, PAX3, PBRM1, PBX1, PBX2, PBX3, PCDH18, PCDHAC2, PCGF2, PCGF3, PCM1, PCNX2, PCNX4, PCSK6, PCTP, PDCD4, PDE12, PDE4DIP, PDE7A, PDGFB, PDHX, PDPR, PDS5A, PDZD2, PEDS1-UBE2V1, PEG10, PEX1, PEX11B, PEX13, PEX19, PFKFB2, PFKFB3, PFKL, PFN1, PGM2L1, PGRMC1, PGS1, PHACTR4, PHB2, PHF10, PHF19, PHF21A, PHF8, PHKA1, PHLDA3, PHLDB2, PHLPP1, PI4KB, PIAS1, PICALM, PIEZO2, PIGM, PIGT, PIK3C2B, PIK3IP1, PIP4K2C, PITPNM3, PKD1, PKN2, PLAG1, PLAGL1, PLAGL2, PLBD2, PLCB3, PLCB4, PLCG1, PLCXD1, PLD3, PLEC, PLEKHA1, PLEKHA8, PLEKHM2, PLEKHO1, PLK2, PLXNA1, PLXNC1, PLXND1, PMAIP1, PMP22, PMPCB, PNKD, PNMA2, PNPO, PNRC1, PODXL2, POFUT4, POGK, POLD3, POLL, POLQ, POLR2A, POLR2D, POLR3A, POLR3D, POM121, POM121C, POMT2, PON2, POPDC1, POU2F1, PPIF, PPP1CA, PPP1R12A, PPP1R15B, PPP2CA, PPP2R5A, PPP2R5D, PPP4C, PPT2, PRDM1, PRDM2, PRDM4, PRDM5, PRDX6, PREB, PREP, PREX1, PRKAA1, PRKAB2, PRKAG1, PRKAR2A, PRKCSH, PRKD2, PRKDC, PRLR, PRMT2IP, PROSER3, PRPF31, PRPF38B, PRPF8, PRR14L, PRR3, PRR5-ARHGAP8, PRRC2A, PRRC2B, PRRC2C, PRTG, PSAT1, PSD3, PSMA2, PSMA4, PSMB2, PSMB3, PSMC4, PSMD11, PSMD12, PTCHD1, PTGES2, PTGES3, PTGS2, PTK2, PTP4A1, PTPN14, PTPN4, PTPN6, PTPRJ, PTPRU, PUM2, PURA, PUS1, PVR, PWWP2A, PXDN, PXT1, PYGO1, PYGO2, QNG1, QSER1, RAB11A, RAB11FIP2, RAB3GAP2, RAB3IP, RAB40C, RAB4A, RABEP1, RAC1, RAD54B, RAD54L, RAD54L2, RAE1, RALY, RANBP2, RAP1GDS1, RAP2C, RAPGEF2, RARG, RASSF8, RB1, RB1CC1, RBBP5, RBBP6, RBBP9, RBL2, RBM10, RBM11, RBM19, RBM28, RBMS1, RBMS2, RBMX, RBPJ, RBPMS, RBSN, RC3H2, RCSD1, RDX, REST, REV3L, REXO1, RFC5, RFK, RFTN1, RFWD3, RFX7, RGL2, RGMB, RGS16, RGS17, RGS3, RHNO1, RHOBTB3, RHOF, RHOV, RICTOR, RIMKLA, RIMOC1, RIOK2, RIOK3, RIOX1, RIPK2, RLF, RLIG1, RNASEH2B, RNF111, RNF145, RNF152, RNF167, RNF217, RNF25, RNF41, RNF43, RNF44, RNF6, RNFT1, RNGTT, RNMT, RO60, ROGDI, ROR2, RPAP1, RPF1, RPL22L1, RPL37A, RPLP1, RPN2, RPRD2, RPS29, RPS4X, RPS6KA3, RPS6KA5, RPS6KB2, RPUSD3, RRAGA, RRM2, RSBN1L, RSPRY1, RTKN, RTL10, RTRAF, RTTN, RUFY3, S100PBP, S1PR1, SACS, SALL3, SALL4, SAMD10, SAMD4B, SAMD5, SARS2, SART3, SBF1, SBNO1, SCAF1, SCAF4, SCAMP3, SCD, SCYL1, SEC14L1, SEC16A, SEC24A, SEC24C, SEC63, SECISBP2L, SEL1L, SEMA4C, SENP1, SENP5, SERINC3, SERINC5, SERP1, SERPINA3, SERPINH1, SERTAD2, SESN1, SESN2, SESTD1, SETD1A, SETD1B, SF3A1, SF3A2, SF3B1, SF3B2, SF3B4, SF3B5, SFSWAP, SGO1, SH2B1, SH3GLB1, SH3TC1, SHISA5, SHKBP1, SHLD2, SHLD3, SHMT2, SHOC2, SIGMAR1, SIK1, SIM2, SIMC1, SIN3A, SIN3B, SIRAL2, SKI, SKIL, SKP2, SLC11A2, SLC12A7, SLC15A4, SLC16A10, SLC16A14, SLC16A3, SLC16A9, SLC17A5, SLC19A2, SLC1A4, SLC25A10, SLC25A12, SLC25A13, SLC25A25, SLC25A3, SLC25A39, SLC27A4, SLC29A1, SLC2A1, SLC30A3, SLC30A7, SLC31A1, SLC33A1, SLC35D2, SLC35E3, SLC35F6, SLC37A3, SLC37A4, SLC38A2, SLC38A7, SLC41A2, SLC43A3, SLC4A2, SLC4A5, SLC4A7, SLC52A3, SLC5A5, SLC5A6, SLC61A1, SLC66A1, SLC6A8, SLC6A9, SLC71A1, SLC7A6, SLC9A6, SLCO5A1, SMAD5, SMAD7, SMAGP, SMAP1, SMARCAD1, SMARCB1, SMARCC1, SMARCD1, SMC1A, SMC4, SMCHD1, SMCR8, SMG1, SMG9, SMIM13, SMIM15, SMIM3, SMUG1, SNAP23, SNRNP200, SNRPA, SNRPC, SNU13, SNX16, SNX24, SNX25, SNX30, SOBP, SOCS3, SOCS7, SOD2, SON, SOX5, SP1, SP2, SP3, SP4, SPATA2, SPCS3, SPECC1, SPINDOC, SPINT1, SPOUT1, SPRYD4, SPTBN2, SPTBN5, SPTY2D1, SRCAP, SREK1, SRF, SRGN, SRM, SRRD, SRRM2, SRSF1, SRSF10, SSH2, SSX2IP, ST3GAL6, STAMBP, STARD13, STARD4, STAT3, STC2, STING1, STK24, STK4, STK40, STOX2, STX3, SUB1, SUCO, SUPT4H1, SUPT6H, SURF4, SUV39H2, SYNCRIP, SYNJ2, SYNM, SYT16, SYT7, SZT2, TAB2, TAB3, TACC3, TADA1, TAF5L, TAFA2, TALDO1, TAOK1, TAP1, TAPBP, TASOR, TBC1D12, TBC1D25, TBC1D9, TBK1, TBPL1, TBX3, TCF20, TCF7L2, TDP1, TEAD1, TENT2, TEPSIN, TERF2, TET2, TET3, TEX2, TFAP2A, TFIP11, TFRC, TG, TGFBR1, TGFBR2, TGFBR3, TGIF1, TGOLN2, THAP2, THBS1, THBS2, THEM6, THG1L, THOC5, THRA, TIA1, TK1, TLCD1, TLN1, TM7SF2, TMBIM6, TMED4, TMED5, TMEM101, TMEM106A, TMEM132B, TMEM138, TMEM167A, TMEM178B, TMEM185B, TMEM201, TMEM229B, TMEM243, TMEM267, TMEM38A, TMEM60, TMEM63A, TMPO, TMPPE, TMPRSS2, TMTC3, TMX3, TNFAIP1, TNFRSF11A, TNFSF10, TNFSF9, TNKS2, TNPO3, TNRC18, TNRC6A, TOMM20, TOP2A, TOR1A, TOR1AIP2, TP53, TP53BP1, TP53INP1, TPP2, TPR, TPT1, TRAK1, TRAPPC1, TRIB1, TRIB3, TRIM25, TRIM28, TRIM32, TRIM41, TRIM65, TRIM71, TRIO, TRMT112, TRMT1L, TRRAP, TSC1, TSC22D1, TSC22D2, TSC22D3, TSC22D4, TSEN34, TSPAN14, TSPAN3, TSPYL1, TSPYL4, TSR1, TSSC4, TTC17, TTI1, TTLL11, TTLL4, TTLL9, TUBG1, TUBGCP3, TUSC2, TXNDC11, TYK2, U2SURP, UAP1, UBA6, UBAP2, UBAP2L, UBASH3B, UBE2D3, UBE2G2, UBE2I, UBE2J1, UBE2K, UBE2W, UBE3B, UBE4B, UBIAD1, UBN2, UBOX5, UBQLN1, UBR1, UBR2, UBR3, UBXN8, UHMK1, ULK3, UQCR10, UQCRC2, UQCRH, URB1, URM1, USO1, USP1, USP10, USP12, USP2, USP21, USP24, USP31, USP32, USP42, USP45, USP47, USP9X, UTP11, UTP15, UTP25, UTRN, UTY, VAMP3, VAPA, VAV2, VAV3, VCAM1, VCAN, VCF1, VCPIP1, VEZF1, VEZT, VGLL3, VPS13C, VPS25, VPS33A, VPS36, VPS37B, VPS53, VPS54, VRK1, WAC, WASF2, WASL, WBP11, WDR11, WDR24, WDR37, WDR41, WDR48, WDR6, WDR81, WEE1, WIPI1, WIZ, WNT9A, WSB1, XK, XKR7, XPNPEP1, XPO1, XPO6, XPO7, XPOT, XPR1, XRCC1, XRN1, XYLT2, YAP1, YARS2, YIPF1, YIPF5, YLPM1, YME1L1, YOD1, YTHDC2, YTHDF1, YTHDF3, YWHAE, YWHAG, YWHAQ, YWHAZ, YY1, ZBED4, ZBTB10, ZBTB26, ZBTB32, ZBTB34, ZBTB37, ZBTB39, ZBTB41, ZBTB44, ZBTB5, ZBTB7B, ZC3H18, ZC3HAV1, ZCCHC14, ZCCHC2, ZCCHC3, ZCCHC9, ZDHHC12, ZDHHC18, ZDHHC23, ZDHHC3, ZDHHC6, ZFHX2, ZFHX3, ZFHX4, ZFP36, ZFP36L1, ZFP92, ZFR, ZFYVE26, ZHX1-C8orf76, ZMYND8, ZNF107, ZNF12, ZNF121, ZNF141, ZNF142, ZNF146, ZNF17, ZNF195, ZNF200, ZNF207, ZNF217, ZNF25, ZNF256, ZNF260, ZNF264, ZNF267, ZNF280B, ZNF281, ZNF33A, ZNF343, ZNF385A, ZNF414, ZNF449, ZNF451, ZNF510, ZNF512B, ZNF516, ZNF532, ZNF551, ZNF566, ZNF567, ZNF57, ZNF585A, ZNF585B, ZNF587, ZNF589, ZNF621, ZNF622, ZNF623, ZNF644, ZNF678, ZNF689, ZNF691, ZNF695, ZNF710, ZNF768, ZNF792, ZNF805, ZNF852, ZNRF3, ZSCAN22, ZSCAN9, ZSWIM6, ZSWIM8
Column: oncotarget-08-96154-s004.xls-Targets-HG-IEN_vs_LG-IEN-Unnamed_13
Caption: were related to ‘microRNAs in cancer’, ‘proteoglycans in cancer’, ‘hepatitis B’ and ‘cell cycle’ (**Supplementary Table 4**)

Genes (183): ABCF3, ACTG1, ACTR1B, AGO2, AHSA1, ALDH1B1, AP1AR, ATP13A3, ATP2B1, ATP5MC3, ATPAF1, BAZ2A, BCL7A, BLCAP, C4orf36, CALM2, CAMSAP2, CAMSAP3, CBX6, CEBPB, CFLAR, CHEK1, CLDN11, CNBP, CNTNAP2, COL12A1, DCUN1D4, DDHD2, DDX39A, DHFR, DLL3, DPM1, DYRK1A, EDC3, EDF1, EEF1A2, EEF2, EIF4A3, ENGASE, ENO2, EPDR1, ERF, ETV6, FAM169A, FAM171A2, FAM8A1, FGFR3, FLNA, GALNT11, GMDS, GNAI1, GOLGA3, GYPC, H1-2, H2AZ1, H2BC12, HK1, HMG20B, HNRNPA0, HNRNPL, HNRNPUL1, HOXA1, HOXA3, IGF1R, IGF2BP1, IMPDH1, KBTBD2, KDM2A, KIAA0319L, KLF10, KLF3, LIFR, LNPEP, LPIN2, LRRC8B, LSS, MAP1S, MAU2, MBNL1, MCM3, MCM4, MFN2, MGA, MLF2, MORC3, MRPS18C, MRTFB, MT-ND6, MTOR, NAT14, NIPBL, NMT1, NPDC1, NUCLEOLIN, NUDT16, NUP43, OAT, OCLN, PARP1, PCSK9, PFN1, PGPEP1, PHF12, PIM3, PIP4K2B, PITPNA, PLA2G4F, PLEKHJ1, PLK1, PPIA, PPP3R1, PRDM1, PTGR3, RAC1, RANGAP1, RAVER2, RCBTB1, RER1, RHEBL1, RHOA, RMND5A, RNF144B, RNF213, RPL27A, RPL36, RPS10, RPS2, RRN3, SDHC, SEMA4C, SF3B2, SF3B4, SIK2, SLC20A2, SLC44A1, SLC66A2, SMARCA5, SNRPD3, SNX17, SORL1, SP1, SPAG9, SRSF7, STK35, TANC2, TET3, TIMP2, TMEM127, TMEM165, TNRC6B, TPT1, TRAF3, TRMT61A, TRPS1, TSC22D2, TTC7B, TUBA1C, TXNIP, U2AF2, UBE2D2, UBL7, UBTD1, UCK2, UGCG, UHMK1, VARS1, VEGFA, VLDLR, VPS26B, VPS4A, VSIG2, WDR48, WDR83OS, XPO1, ZBTB7A, ZC3H14, ZC3H4, ZDHHC18, ZFP91, ZNF217, ZNF275, ZNF483, ZNF76
Column: oncotarget-08-96154-s004.xls-Targets-HG-IEN_vs_LG-IEN-Unnamed_14
Caption: were related to ‘microRNAs in cancer’, ‘proteoglycans in cancer’, ‘hepatitis B’ and ‘cell cycle’ (**Supplementary Table 4**)

Paper: PMC5707088 (part 6 of 17)
